Paper: PMC7934233 (part 3 of 5)
Gene lists read by software from the paper's tables and supplementary files (Rummagene). Names were converted to human gene symbols, whatever the organism studied; row order is not kept.

Column: 13059_2021_2293_MOESM4_ESM.xlsx-DE_Fibroblast_CD9hi_C1Rhi-genes
Genes (1200): STX8, NDUFA12, PSG5, COL1A2, FGF7, PFN2, RIC8A, PTTG1, NUCB1, CD9, TXNL1, UBA52, ERI3, ATP5F1E, SSNA1, TSPAN5, RGMB, COX8A, ALKBH7, HNRNPR, SNRPD2, ABHD12, TOMM40, TCF4, RRAGA, LAMP2, CALR, CAPZB, CCN5, SLC3A2, ZCRB1, BAZ1A, ADIRF, FDFT1, S100A13, CTSK, PLPP1, CMC1, LAMTOR5, DHCR24, SQLE, CBR1, H1-2, SRSF9, MAGED1, ERG28, GNG11, RNF7, CITED2, MRPS7, PAICS, IGFBP3, ZFR, TUBG1, ATP5PF, PSMD12, RSU1, ARFGAP3, TSSC4, CCT8, SLC25A5, FKBP1A, AAMDC, EXOSC1, MRPS25, CD248, SERP1, LY6E, RCN2, TMSB4X, HEXA, TOP1, NQO2, CEMIP, CLTC, CTSC, BOD1, RANBP1, ENG, MYH9, ANKRD11, MYADM, ABL2, RBCK1, PYURF, ANPEP, SELENOM, ATF4, MRPL12, EEF1E1, FBLN2, NDUFS3, THY1, GSTT1, CHCHD3, TOMM7, TUBB, COMT, DCTN2, FEZ2, PRKAR2A, PRDX2, CDC42EP2, TIMM8B, PYCARD, SWAP70, COL6A2, C1orf21, TIMP3, UBE2E3, ITGB1BP1, THBS2, SNX5, NFKBIA, MAPKAP1, GNAS, MRPL55, NENF, SMS, SYNGR1, HPS1, FASN, TGFB1I1, UBB, NDUFC2, TERF2IP, OLFML3, CHMP2A, CEP15, LIMA1, SNX17, WDR45, ELOC, TALDO1, MYOF, JPT1, PKIG, EIF3K, TGIF1, TXNDC15, OAT, CALM1, ZFP36L2, FOS, ANXA6, REEP3, CFDP1, HTRA1, TBCB, SPATS2L, SIVA1, PRR13, PSMG2, UBXN1, OSR2, EVA1A, ABRACL, SNRNP25, BRI3, PDIA4, COPZ2, LSM2, PRKRA, RNF11, PDGFRB, CLNS1A, ISLR, CCDC80, NDUFB10, POLR2E, COX20, COX5B, MRPS12, MRGPRF, SEC13, BAG2, HNRNPDL, MDK, CDC42EP3, PPP1R7, ITM2C, H2BC12, TPR, FUCA2, FHL2, LYRM4, TUBB4B, TXNDC17, CLMP, GTF3C6, RNH1, SQSTM1, SNRPF, CDKN3, RECK, MMP2, KDELR3, SMIM30, SEC61G, RHOC, TPM2, TMEM11, SDC2, ATP6V0E1, UQCRH, SPTSSA, GRPEL1, COX7B, CALU, TMEM123, GAPDH, HCFC1R1, MFF, LSM3, FTH1, MRC2, ARMCX1, TTC3, TMEM126B, CTDNEP1, ATP5MF, HMGA1, AKAP12, APEX1, SRSF5, CMTM6, ATP2B1, CHCHD2, DDOST, CHMP2B, ATP6V1G1, FBXW5, POLR2J, TMEM230, AKR1B1, NME1, PDAP1, CMC2, PEA15, COA6, FILIP1L, ASPH, MYLK, ECM1, NAGK, NUCB2, PSMD2, CYC1, YBX3, MYL12B, TRIP6, PDCD6IP, DPP4, NUDC, CCNL1, SNRPG, STMP1, RTF1, SSR4, PRKDC, CKLF, PPA1, DDX39A, ACAT1, TPI1, CYB5R3, GRN, RGCC, UQCRB, SMIM12, TNFRSF11B, MLF2, C12orf75, QSOX1, RALY, ACTR3, FST, OXA1L, PLD3, EIF4A2, CTSA, MRPL36, MRPL41, CALHM2, HTATSF1, SDHB, IAH1, DMAC1, SEC22C, GOLGB1, PPIC, NR1H2, COX16, LMAN2, STOML2, C1QBP, BIRC5, CENPW, SH3BGRL3, SSU72, PLAUR, TMEM167A, COMMD7, TMEM119, MXRA8, REEP5, MIF, FAM174C, CCN1, TMED2, CALD1, MZT2B, PNKD, WIPI1, ADM, B2M, EEF1B2, GNB1, ZFP36L1, DKK1, S100A6, SF3B6, COL12A1, IFI16, OPTN, RAB5C, UBL5, TMA7, SLIT2, COL6A1, CKAP4, CALM3, DUSP1, TXNL4A, TMEM160, ARL6IP4, TPM1, MTLN, KRT10, RALA, MYL12A, COXFA4, PGP, KCNMA1, GNG5, CST3, DCN, PSME1, RAB7A, CAVIN1, CAPG, CLTA, PLIN3, YWHAH, EIF5A, DEF8, WDR1, PGLS, PDLIM2, EIF3M, TRAPPC3, MIDN, GSPT1, PRSS23, MRPL51, COX6A1, EMP2, SNRPA1, DECR1, SNAPIN, SLC52A2, COPS6, NDUFA1, LRP1, CPNE3, MPG, MPST, MRPL17, SCCPDH, ARF6, NEDD8, ATP5MK, NAXE, PTX3, ABCF1, MGST3, CTSB, LMAN1, HSPD1, EHBP1, PSMD4, TUBA1B, UBE2K, LSM4, EMC7, ANXA1, HDAC1, DBI, SSR3, UQCR10, H2AZ1, EIF3E, TIMP2, IER2, KPNA2, RABL6, PCOLCE, DTWD1, VASN, POLE4, TXN, PIN1, AIMP1, BRK1, TMEM106C, TMED3, GPC1, LPXN, JUNB, ACAT2, CAV2, IFITM2, SNW1, OAZ1, UCHL1, VGLL3, NCBP2AS2, SRPX, CSTB, RAB13, XRN2, HACD1, ATP5MC3, AHNAK, SNX6, RAB9A, PRDX3, DGUOK, OST4, SCPEP1, LHFPL6, STING1, C19orf53, NDUFB7, ARPC5, TXNRD1, ENO1, MCUR1, RTF2, SUCLG2, PSMA7, CHID1, HSP90AB1, EMX2, NRN1, SNRPE, MRPL27, ATRX, COPB1, ACADVL, MRPL57, GTF3A, CALM2, ATP5PB, TPGS1, COPB2, KLF6, SELENOH, DRAM1, CDKN2C, CLEC11A, SMIM29, ST13, SRM, ANAPC13, HLA-A, ANXA11, LDHA, YWHAQ, PLP2, SEC31A, H2AZ2, PDCD5, LPP, MMP3, DRAP1, NDUFS8, TSR3, MKKS, TNIP2, GLRX, ARID5B, POLR2K, ARPC1A, NDUFAB1, MYDGF, COPS4, CD59, MPV17, PRELID1, MT1E, SHISA5, AP2S1, UBE2A, PHF14, TMEM205, NDUFA6, EID1, FBLN5, PLAC9, EIF2A, S100A3, ATP5MC2, SLIRP, MRPL15, PNRC1, PDGFRA, IRAK1, SNX2, ESD, CAV1, RAB5IF, SRI, CD68, SMPD1, TPM3, PMPCB, PDLIM1, CCDC50, DTYMK, NNMT, HMGN1, HSPA9, ATRAID, TCEAL4, CBX1, SEPHS2, ADH5, CYCS, SAT2, ATP6AP2, MTCH2, TMEM59, TCF25, LMO7, PEPD, CARD19, METTL9, CTNNA1, SH3BGRL, DCBLD2, LUM, GSTO1, LARP6, HINT2, HEXB, POP7, ZNF706, SMIM7, COPRS, TAX1BP1, SLC25A3, PLPP3, PARP1, MMAB, IFI27L2, TBX3, ARMCX3, CCNG1, RAC1, MVP, PCYT2, CD44, INSIG1, PRDX4, G3BP1, AP3D1, EPS8, YIPF3, DESI1, AHNAK2, JAK1, HDDC2, TSG101, HSPB1, RCAN2, DEK, HAX1, RNASEH1, CRABP2, UQCC2, ILF3, SPCS1, MED10, ATP5F1D, RSL1D1, DDAH2, NDUFB5, THBS1, HIBADH, SELENOT, CD63, CAMTA1, MEA1, SLC25A39, SDF4, SFT2D1, CCDC124, SLTM, CCDC90B, MRPS18B, ZFP36, EBP, H3-3B, GOLGA2, CYBRD1, TUSC3, CAPN1, ATP5MC1, GLRX2, COMMD4, PSMA5, HSPB3, CAVIN3, GPX1, HLA-E, SLFN5, ETHE1, LSS, BUB3, PSMB6, GREM1, RBM39, RAN, TMED1, DDX5, FAM20C, CTSD, DDRGK1, ALDOA, PNN, NDUFB2, ATOX1, CLPP, TCEA1, PHLDA2, SMIM11, FLNA, ANXA2, PHLDA1, ARPC5L, FDPS, TIMM17A, NFIX, HRAS, PSMB9, TMEM248, PSMD3, RTRAF, RAD23A, HSPE1, STXBP6, BTF3, ISG15, PTMA, NOB1, TSEN34, NSMCE1, EMC8, MRPL14, STUB1, GRSF1, TIMM50, LAMTOR2, TUBB6, POLD4, ARPC3, TXNDC12, SMIM15, PDIA3, NR3C1, MAP1LC3B, CNPY2, EI24, HTATIP2, PAPOLA, CAT, ACTB, CCT5, CRYAB, BCKDK, GAS6, C1S, PFDN1, GPAA1, CXCL12, FKBP11, UBE2V2, CD99, COA4, NDUFB6, SNX9, LGALS1, GLUL, DSEL, TMSB10, ACOT13, TRMT112, FBL, ATP2A2, GSN, GSTK1, CAPNS1, SH2D4A, GLIPR1, YBX1, EIF1AX, ATP6V0B, CXXC5, ACAA2, VTI1B, AP3S1, IGFBP7, RBPMS, ISOC2, RABAC1, BSG, FRMD6, EIF4A1, CCDC85B, GRHPR, NCBP2, PPP2R1A, CD81, MRPL16, UQCRQ, LSM10, CAMLG, YWHAZ, NPDC1, AP1S1, UROD, CERCAM, SCD, MRPL37, TMED10, DDT, BOLA3, UACA, LMNA, EMG1, CD109, AKR1C1, AIP, PARVA, SIGIRR, MTDH, NME3, UBE2B, CCNQ, LRRC59, PLEKHJ1, ARPC1B, POLD2, CRIP2, RGS10, NDN, NFU1, KIF1B, TIMM13, YIPF5, RTL8C, MRPL58, PQBP1, CORO1C, MAD2L2, BMERB1, ERLEC1, S100A10, MRPL18, OSBPL8, UCHL3, MAGED2, LSM6, PTGES3, APP, UROS, CENPF, RPN2, LAPTM4A, RAB1A, GLMP, COL3A1, C11orf58, RSF1, CD151, ATP5F1C, SRSF7, BCL7B, TIMM10, PPP1R11, REV3L, NUDCD2, AP2M1, STRAP, LAMTOR1, TWF2, HLA-C, ANAPC11, ANXA5, SGCE, SERPINH1, PTGIS, MRPL4, SF3B1, MCUB, LDLR, KDELR1, MSRB2, SMARCA4, HINT1, LAMP1, CCDC34, ODC1, TMEM14B, S100A4, DCTD, IGFBP6, SLC35B2, COL6A3, CTHRC1, DYNLL1, DDR2, ERH, SPARC, CPNE1, UBE2Q2, SRSF11, TOMM22, P4HA2, RBFOX2, LOXL1, HMOX1, PABPC1, DDX21, EMC6, EAPP, DCUN1D5, PAM, GDI2, SERPINF1, SLC25A6, ARGLU1, ACTN4, PPDPF, COX5A, SPON2, HSPA5, LSM5, GPNMB, CCDC167, ARL1, FOSL1, MFAP5, TNFRSF12A, HADHB, UBC, HNRNPAB, MRPL28, HNRNPH3, COTL1, LRPAP1, CHLSN, HSP90B1, LAMB1, ANAPC15, PIGT, PDCD2, TK1, SAR1A, MICOS10, FAM114A1, SNRPD1, ZNF593, ATP5F1A, UBXN4, COA8, DDX1, FHL1, NBL1, EMILIN1, DDX46, P4HB, SRP9, CNN3, MYL9, ACTG1, RND3, AUP1, FGF5, KDELR2, ASL, KXD1, TSPO, AKR7A2, LGALS3, MRPS33, CORO1B, MRPS26, ETF1, ARHGAP29, ATP5MG, PPIB, ROCK2, MRPL33, PNISR, SSR1, COL8A1, QPRT, TAGLN, CEBPD, PSMG3, GUK1, SLIT3, DPH3, PSMB8, ATG12, MRPS34, VIM, TNC, RCN3, PSAP, NAP1L4, ARF1, TMEM147, ACP1, PPCS, ID2, MYL6, GLG1, CCT3, CCNDBP1, PSMD11, VAMP5, STAU1, C1R, EBNA1BP2, POLDIP2, COA3, SNRPC, WTAP, CTSZ, NOP10, GYPC, FTL, SNRPB, UGP2, ID1, PRADC1, COX17, GNPDA1, TUBA1A, OS9, DNAJC19, KPNB1, IGFBP4, CAP1, RAB34, COX6C, DYNLT1, UBE2F, QDPR, JTB, CIAO2B, SNX7, CCBE1, COPS9, IFITM3, HLA-B, SSR2, ANXA4, LSM7, GTF2A2, FOSB, FSCN1, NAA10, BNIP3, BCAP31, NQO1, GPX4, TUBB2A, TIMP1, TPGS2, MPC2, TIMCC, PSENEN, EEA1, SARAF, EGR1, RBMS1, AK5, PFN1, DPM2, CISD3, CDK4, VPS28, PFDN2, PRDX1, ITGBL1, ENY2, PHYH, GCLM, SNU13, TCEAL3, FDX1, FAM162A, LARP1, PTGES2, BCL7C, CSNK2B, ALDH9A1, COX7A1, SUCLG1, ARL3, PDHB, ARL6IP5, MXD4, HOMER3, TAF9, SERINC3, NUTF2, IDI1, SUMO3, GADD45GIP1, DTD1, PGRMC2, PTS, ZC3H13, SPCS3, SRP14, RNPEP, APLP2, DHRS7, TPT1, ERGIC3, NEK6, PDIA6, NTMT1, SERPINE2, GREM2, FN1, ARHGDIA, BAG1, IDH3G, GADD45B, PHF5A, RHEB, CNIH1, MPZL1, IFRD2, ID3, MRPL52, ERP29, BZW1, ADRM1, PWP1, PTGR1, HEBP1, ITGAE, UFM1, ATP5F1B, VKORC1, NAA38, FBN1, EFEMP2, TCEAL8, NT5C3B, SCP2, BRMS1, COX7A2L, RRAS, ELOF1, ST6GALNAC6, ANGPTL2, UBE2D3, RER1, UBE2N, KTN1, TMEM9B, HMGB1, CTTN, COL1A1, SOCS3, IGBP1, GSTM3, MT2A, FCGRT, ZFAND5, AURKAIP1, NPM3, MGST1, RPA3, JOSD2, BASP1, POMP, AEBP1, UQCRC2, NDUFS6, PRDX5, ADISSP, ECH1, ENPP2, SLC38A2, IMP4, SYF2, PPP1R15A, HM13, SERINC1, FAM177A1, MOXD1, TCEAL9, VCAN, SZRD1, TFDP1, MGMT, BANF1, RNPS1, MVD, AHSA1, CBX3, DYNLT3, FBLN1, MRPS6, NDUFAF8, NHP2, USP16, CNN2, PHB1, PSMD8, CCN2, MDH1, MVB12A, SDCBP, CISD2, CNIH4, PPP1R14B, METAP2, CRK, TUBA1C, IMPDH2, ORMDL1, RSRP1, AP1S2, MSMO1, RRBP1, CETN2, ABHD14B, ITM2B, CKS2, CHPT1, UBE2L3, COX7A2, SLC9D1, NDUFAF2, CDKN2A, ZNHIT3, ELAVL1, UBL3, SAT1, NAP1L1, FIBP, MAP2K3, PCYOX1, AGTRAP, ZYX, FKBP10, ACTA2, SMAP1, MANBAL, ARPC2, SDHA, TP53I3, ANP32B, CYBA, GOLGA4, EIF4EBP1, PMP22, PFDN4, UBE2D2, MCRIP2, EIF3F, PSMD14, CFL1, TGFBI, HIGD1A, RILPL2, MRPS16, UQCC3, IER3, G6PD

Column: 13059_2021_2293_MOESM4_ESM.xlsx-DE_Fibroblast_DCNhi_C1Rhi-genes
Genes (1058): PLEKHO1, UQCR10, MAP4, IDI1, DCTD, IFT20, PSMA5, NONO, TMEM160, NOB1, PSMC2, IFITM2, EDF1, UFD1, IFT22, TCF25, PRRX2, P4HB, TMEM243, CAV1, MMP2, PDIA6, CLIP1, HLA-C, PXMP2, RAB9A, EIF4G1, RGCC, GABARAPL2, PPFIBP1, PRAF2, PPIA, BTG1, HLA-A, KDSR, CKAP4, VAT1, TMED9, UBXN1, CTSD, POMP, LSM4, COL1A1, DSEL, TCP1, COX20, QPRT, HMGN1, ITGB1, CCT7, TUBB6, PCYOX1, KDELR1, LUZP1, PCNA, PNRC1, LITAF, CALR, PTTG1, C6orf89, FILIP1L, DDX39A, CHTOP, TKT, H2BC12, SF3B1, CFL1, CAPN2, SPON2, MZT2A, MRPL22, PA2G4, HSP90B1, MCL1, CSDE1, HTATIP2, HDGF, HPS1, OCIAD1, SVBP, ILF2, WIPI1, MANF, NUDC, RANBP1, ACTR10, CD44, CDC42EP3, PGK1, EEF1B2, BAG1, MDK, FLOT1, LOX, NPM1, ILF3, TMEM248, MPC2, POLR2H, ODC1, AGPAT2, CNN2, POLR1D, VGLL3, RBMS1, CYBRD1, SQLE, RPA3, ASPH, ANXA6, CERCAM, PLP2, H2AZ1, AAMDC, PGRMC1, WDR83OS, MRPL51, NAA38, OS9, PPIB, CCN2, TOMM7, BRK1, GOLGA4, POLR2J, RALA, SON, NQO2, C1QBP, VCP, CAPNS1, TUBGCP2, SAT2, UQCC2, STAU1, PRSS23, TXNDC17, MRPL12, BOD1, DCBLD2, CD109, RAB32, SOCS3, GPX1, CBR3, RABL6, ALKBH7, SUGT1, JAGN1, FARP1, SAC3D1, EMILIN1, TPM2, CORO1B, LRP1, TMEM14C, SMIM26, SEC61G, ID3, SMPD1, DYNC1H1, GSTM3, ABRACL, JPT1, GDI2, ACTB, YWHAQ, UBE2D2, PIN1, IGBP1, PSMD12, EEF1A1, DPM2, NUCLEOLIN, PPA1, GYPC, SRSF7, GPNMB, CEBPD, OPTN, CBX5, HEXA, TMEM59, ECI2, ATRAID, STMP1, DSTN, SSNA1, GNAI3, MYO1C, COX8A, COL6A2, MRPS6, PDLIM2, ATF4, TBCB, UBA1, NTAN1, CCDC34, DUT, S100A16, ATP5F1B, PSMA7, TUBA1C, MYLK, KIF5B, RECK, RRAS2, COL6A1, FHL1, COX7A1, GTF3C6, FADS1, UBXN4, MRPL52, CTHRC1, CHID1, DHCR24, MYDGF, RAC1, CD63, PCOLCE, DYNC2I2, PBDC1, ATP6V1G1, PKM, MYL6B, AGTRAP, HMGB1, SPART, BNIP3L, TPT1, EWSR1, EEA1, BBLN, CEBPB, THBS2, SNRPB, SRRM1, HNRNPR, TNFRSF12A, SNRPE, FUS, VDAC3, CDK2AP2, S100A6, EMP3, ECHS1, ERP29, ATP5IF1, H2AZ2, TPM3, TM2D2, NEDD8, COX7A2, NDUFA12, HEXB, CKLF, ENPP2, CAMLG, NUCB2, DCAF6, CCDC85B, ZNRD2, HNRNPD, STMN1, ITGB5, TXNRD1, PSG5, MMP24OS, HACD3, LEPROT, TCEAL3, MMP3, SLC25A6, PLPP3, ARF5, CRYAB, SDF2L1, EVA1A, SOD2, LSM5, COMMD4, VBP1, UQCRC1, SP100, IGFBP3, PKIG, NAA10, HNRNPA0, LRRFIP1, UAP1, DPP4, YWHAB, MAPKAP1, STXBP6, SAR1B, EEF2, COL3A1, HTATSF1, EIF1, NDUFB7, SSR3, ETFB, ORMDL2, SRM, EIF4B, ATP6V1F, NDUFS6, RTL8C, PHYH, IGFBP4, SDCBP, LOXL1, PMP22, XRCC6, PRXL2C, NQO1, ANAPC15, ISCA2, CFAP36, ATP6AP2, SNRPG, TMEM147, ADI1, DBNL, COL1A2, AHNAK2, PMM1, KPNB1, FBLN1, CCND1, HNRNPC, NDUFB3, NANS, SNRPF, MT2A, PSMB8, PSMB6, RAB18, S100A4, LY6E, LAMTOR4, MTCH1, STUB1, WTAP, NOP53, DBI, LSS, TMSB10, NDUFB6, NUCB1, LSM3, NEU1, PHB1, EIF3K, TAF12, ACADVL, PCLAF, MKKS, ZFAND5, CTSK, MRPL23, TMEM98, UBE2N, EIF4A2, POLD2, EBNA1BP2, SDF4, GRN, RNH1, CDIPT, STEAP1, SYNGR1, NUDT1, PIGT, PGP, CCDC50, LRP10, FAU, SMC4, MYADM, MAP7D1, RAB3B, U2SURP, NELFE, SEC23A, SNRNP25, GNPDA1, LAMP2, CDKN2C, TOMM20, COL12A1, ADH5, NDUFA8, LGALS1, S100A13, ZFP36L1, CDKN1A, PTRH1, RWDD1, DCN, RSL1D1, ECE1, KGD4, COPRS, DRAP1, EIF3F, MRPL24, DTWD1, ARPC1B, TXN, RNF114, MAP1LC3B, FN1, MRPL18, FHL2, SYF2, PSMB1, SNRNP70, MMAB, CHPF, RND3, GPX4, HNRNPA2B1, CTNNAL1, DRAM1, NAPA, NDUFB5, GOLGB1, RRBP1, ITGBL1, TEN1, YIPF3, LAMB1, RILPL2, PSMC3, ADISSP, MSMO1, EIF3H, CDC42, MTCH2, CKS2, LTAP1, MAD2L2, TRAPPC1, RNASEH2C, PHLDA1, DTYMK, SNX9, HNRNPH3, MIDN, EEF1D, FKBP10, FAM20C, RALY, ATP2B4, TNC, HDLBP, ZNF32, NNMT, NUPR1, APLP2, TPM1, CACYBP, ASAH1, FBLN5, MRPL28, CYC1, MYL6, RBPMS, COTL1, TAF1D, ACTN4, HNRNPA3, DERA, HIBADH, NACA, ARHGDIA, HMGA1, SFPQ, LAMP1, NAP1L1, FTL, PRADC1, EIF3D, SWI5, SNAI2, MRPL17, TPGS1, RAD21, PCMT1, CTSA, CAVIN3, GNG11, CITED2, PRDX3, CST3, NME3, ANGPTL2, EIF3I, HSPB3, PFN1, ZNHIT3, MSN, PSMG3, EIF3B, LPXN, CORO1C, SSRP1, JTB, FTH1, GSTT1, GSN, CTSB, PSMG2, SERPINE1, EIF1AX, YIF1B, ANKRD12, PSMD4, EIF3L, JUNB, TIMM17A, APEX1, SRSF9, HEBP1, POP7, PCYT2, BABAM1, CENPF, UBE2A, MT1E, MARCKS, PTS, STX8, HACD1, GIPC1, POLR2E, MACROH2A1, RAB4A, TMEM134, TSR3, NSFL1C, RHEB, SMS, POLR2F, REXO2, MTIF3, DAZAP2, NRN1, PSMD8, SMIM20, ST13, S100A11, EIF4EBP1, CALM1, CD9, LDHA, DCTN3, COMT, IMP3, COX4I1, SRSF3, NME1, PARVB, CBX1, MYL9, EIF6, SLC25A5, PSMA4, METAP2, NENF, PTMS, KPNA2, TMEM230, RBX1, EGR1, NDUFC2, CYCS, CD151, MXRA8, PARK7, HINT2, ISCU, FAM177A1, DDR2, CHCHD10, DPP7, ATP5MC2, PPP1R14B, ACTA2, RBBP7, DCXR, ATRX, UQCRC2, FST, PSME2, NPC2, MAP1B, EFEMP2, HMGB2, EIF3M, CISD3, PLIN2, PPP1R7, DYNLL1, SUMO3, SRP14, METTL23, HLA-B, HSP90AA1, PYCARD, TMBIM6, MRPL13, S100A3, ARMCX1, ATP5MF, TUBB, PAFAH1B3, IL6ST, CCNL1, PDLIM7, PDCD5, RGS10, SARAF, TUBA1B, ARL16, MRPS34, NUTF2, PTGES3, SCD, DDAH2, PCBP2, RCN1, PRDX5, PABPC1, PSMB2, ARPC5, TYMS, VTI1B, EIF3G, SNX3, RRP7A, EIF2A, EIF5A, RCAN2, ADM, MRPL15, CAPZB, NUBP2, CCNI, SERF2, CMPK1, SRSF2, MICOS10, HMOX2, PSIP1, SERPINF1, HTRA1, PCBD1, MED28, NHP2, TMOD3, ERH, BCL7C, HNRNPDL, MRPL11, XRCC5, CAP1, KRCC1, PSMC5, IGFBP7, DUSP1, CCT2, RTCB, ZNF106, TIMP1, LAMC1, TAX1BP1, FXR1, PPP1CA, ANXA7, BEX3, FRMD6, YWHAH, MYL12B, LUM, MGST1, STOM, C12orf57, ACOT7, UACA, RAB31, YBX3, KDELR2, MRPL21, TSPO, OXA1L, ANXA1, C1orf21, THOC7, HRAS, ARL3, TMEM106C, ATP6V0E1, SPARC, GLRX5, MRPL32, DESI1, AKAP12, PLIN3, GADD45GIP1, CAPZA2, BOLA3, DTD1, ERGIC1, C12orf75, LDHB, WDR45, OSBPL8, GREM2, TTC3, PSMD2, GNAS, PMVK, MFAP5, UFC1, NUCKS1, S100A10, REV3L, AURKAIP1, PTMA, C1S, SERINC3, ENO1, PODXL, EIF3E, GGH, ERG28, CCT5, MRPL40, RUVBL2, ST6GALNAC6, HMOX1, FIBP, TCEAL8, PSMC4, BUD31, TALDO1, CYSTM1, MGAT4B, DNMT1, ANXA2, UBE2D3, CCT6A, SH2D4A, CDKN3, SRPX, MRGPRF, SERPINB6, PGLS, TGIF1, RUVBL1, FLNC, TOMM22, LMO7, UBA52, GLIPR1, PPDPF, CSTB, OSR2, TAGLN2, PXDN, THBS1, AIP, DKK1, RGMB, PAPOLA, HNRNPAB, PEPD, PAICS, NTMT1, ANPEP, TOMM40, HSPA5, PPP4C, BSG, CBR1, GAS6, AP2M1, CYB5A, ARL6IP4, TCEAL4, RSL24D1, SPATS2L, POLR2L, ERGIC3, CLNS1A, SHKBP1, CD81, ELOF1, TNFRSF11B, TPGS2, NDUFB2, CTSL, AP2S1, FBLN2, SH3BGRL, TCEAL9, SUPT4H1, IER3, BTF3, TCEA1, SNRPC, ECH1, PDIA4, CEMIP, ADRM1, CLIC1, APP, H3-3B, MRC2, STC2, TUBB2A, ITM2B, BIRC5, TANK, IGFBP6, CTTN, PTX3, FDPS, SQSTM1, TXNL4A, SLC3A2, PPIC, IFI16, IFITM3, AEBP1, AXL, NBEAL1, ARID5B, TUBA1A, RBM25, NDUFAB1, TUBB4B, PSMB3, CLEC2B, AOPEP, AHNAK, ARPC5L, MMP1, SH3BGRL3, RBM8A, RPAIN, UCHL1, FASN, TM2D3, WDR1, SLIT3, SNRPA1, KCNMA1, RAB1A, SIVA1, CCN5, ODF2L, AKR1C3, BRI3, CALM3, TAGLN, LPP, FOS, SPG21, CAVIN1, MZT2B, UBE2L6, COL8A1, HNRNPM, NUDT21, LRRC59, AKR1B1, ANAPC11, ARPC3, GSPT1, TK1, SAT1, FGF5, KHDRBS1, TMEM119, RAN, SHMT2, COX7B, ITM2C, RTN4, CD164, UQCRB, PDGFRB, TNFRSF1A, NPDC1, U2AF1, CIB1, TIMP2, CD248, ARPC2, SNF8, CLTB, ARHGAP18, ARL6IP5, PERP, RABAC1, SRP9, CALM2, IER2, RAB13, LMNA, ANXA4, PPP1R12A, ADK, MPST, SEPHS2, MVD, ZBTB38, PLD3, RRAS, RACK1, TPI1, TMEM219, ZFP36, UQCRH, GLMP, TIMM9, IKBIP, TMEM258, SMC3, CIRBP, TIMM50, PFDN2, NDUFAF3, ITGB1BP1, FAM229B, PSAP, PSMB7, ADIRF, ILK, PRKDC, CCNG1, SCPEP1, ATP2A2, POP4, PDAP1, MPV17, SLC25A3, C1R, ZNF511, UQCRQ, CDC37, PLGRKT, LTBR, PSMD7, FGF7, LAPTM4A, TGFBI, NFE2L2, CHLSN, TXNL1, CAPG, ELOC, UCHL3, NDUFS5, ELOB, LHFPL6, LAYN, ELAVL1, GADD45B, FAM162A, CRTAP, SELENOM, HLA-E, APH1A, RNF181, GAPDH, DAB2, GRINA, DEK, G6PD, FOSB, SNRPD1, CAV2, PSMD14, CDC42EP2, ATP5MC3, MED10, COMMD6, DCTN2, SERPINH1, MRPL34, MLEC, COX7A2L, GNAI2, SWAP70, RBPJ, COL6A3, GNB2, DHRS7, HSD3B7, ARF1, GTF3A, FBN1, PFDN5, PRELID1, ARMCX3, MGLL, FKBP3, LYRM4, SSR4, PLAUR, ANAPC16, EI24, VIM, YWHAZ, FCGRT, JUN, MMP14, FDFT1, ARPC1A, UBE2K, GREM1, ZFP36L2, MYOF, DHRS4L2, COX7C, TEX264, CRIP2, SMIM14, AP1S2, COPS6, SPCS3, RHOC, HIGD2A, TUBG1, RHOBTB3, OXLD1, ENY2, MRPL36, LDLR, B2M, OSTC, UQCC3, THRAP3, TERF2IP, YWHAE, LRPAP1, SNX2, AKR1C1, CREB3L1, VDAC2, PAM, INSIG1

Column: 13059_2021_2293_MOESM4_ESM.xlsx-DE_Fibroblast_WISP2hi_THBS1hi-genes
Genes (1637): RTN3, VPS29, PAICS, LOX, TALDO1, MICOS10, TFG, MCRIP2, PIH1D1, UBE2B, ATRX, CCDC59, NDUFA9, ARPC5L, UROS, NOP10, IDI1, PSMA1, MGST1, MRPL9, GLRX2, COPS9, MRPS16, TIAL1, UTP11, RNF11, RABAC1, ABRACL, COX7A1, ANXA2, LDHA, AK5, HCFC1R1, PTRHD1, DCTD, RAB9A, NPDC1, EMP2, S100A4, SGCE, MRPL18, TEN1, EIF4EBP1, PDCD5, HOMER3, ARMCX1, CAPG, LUM, MPC2, PRDX1, ODC1, EMP1, DCN, SRSF4, DPP4, TPM1, DCXR, RSL24D1, TAF1D, FKBP3, PARVB, FASTK, GLT8D1, DPM1, VCL, PTMA, HMGB2, UQCRQ, UQCC2, CD151, FOSL1, NDUFA8, GOLGA2, AHNAK2, H2AZ1, NSMCE1, HNRNPK, CD320, PSMD6, TUBB4B, ECHDC1, CCT3, TIMM17A, PRKRA, UQCC3, MRPS26, EIF4G2, UBE2L6, MRPL47, SUGT1, DERA, MRPL11, SDHB, SOCS3, TRAPPC2L, CYCS, DAP, DTD1, VMP1, XRCC5, SLFN5, OSTC, IGBP1, PPIC, KARS1, B2M, NRDC, GFUS, SNRPB, BCKDK, SAT2, GRB2, PABPC1, BAZ1B, EIF1AX, GIPC1, SERPINF1, NAA10, ERP29, JOSD2, SP100, TRIM28, RSRC2, OLFML3, NIBAN2, PSMD2, CEBPD, DBI, RTN4, TKT, MMP14, CYC1, LYRM4, MCTS1, COPS3, TOMM20, TUBB2A, CWC15, SLC52A2, OAZ1, TCP1, HIKESHI, NTMT1, CITED2, NFU1, COPRS, COL6A1, FSCN1, GRSF1, MRPL27, MMP2, H2AJ, TBX3, TXN, UBXN6, TFDP1, MRPS23, TIMP3, CRIP2, TOP1, CALD1, DUT, SELENOH, UBE2L3, HTATSF1, CLNS1A, RTF2, ANAPC15, PLGRKT, H1-2, PA2G4, PPIG, VDAC3, OST4, SHISA5, BAG1, P4HB, CAP1, HTRA1, TPBG, TAX1BP1, TOR1A, DNAJC7, NIFK, SMIM14, LARP7, COA3, PCID2, SUCLG1, HNRNPA1, STMN1, DAB2, EIF3I, CIB1, TTC3, SERINC3, SELENOS, MAGOH, STK17A, HSPD1, COX5B, ATG3, GPX8, SSR3, RNF213, CMC2, DRAM1, POP5, RAP1A, ISCU, EIF2AK4, UBE2I, TMEM179B, COL3A1, NDUFB10, IMP4, EEF1D, MRPS7, SERF2, EMC6, RCAN2, PPP2CA, SRP14, CNN2, MCUR1, PYURF, MRPL21, FGF7, OSTF1, SCARB2, COMMD1, FBLN5, PLP2, PHLDA2, STX8, NEK6, CAV2, DNAJC15, RNF181, HNRNPA3, GBE1, TBCB, PSMD8, EMC7, FAM174C, TYMS, ASAH1, ARF1, FUNDC2, UBA1, ANPEP, TCEAL9, PFDN1, NR1H2, PSMD7, COMMD7, RNF7, SKP1, LACTB, PFDN2, MPV17, MRPL58, N4BP2L2, NRN1, GPNMB, LAMB1, PHYH, REXO2, EID1, POLDIP2, NUDT1, MYH9, DPP7, NUTF2, ACAA2, PPP1R14B, ECM1, C1QBP, PLIN3, ZNF32, NDUFA2, NOB1, FIBP, BCAP29, FBL, POP7, C12orf57, SLC25A3, PLD3, CCNG1, PSMB6, COPB1, RGS10, SPTSSA, GSTT1, SLX9, CLMP, CERCAM, MDK, CIRBP, HTATIP2, SSBP1, RBPJ, TMED9, ECE1, LAMP2, IGFBP6, FGF5, CALHM2, ZNF207, JUN, MORF4L2, SURF1, COPS6, SERINC1, ORMDL1, DCAF6, TAGLN2, NQO2, FIS1, MRPL13, TIMM17B, PTGR1, SMAP1, SON, PRMT1, NDUFAB1, AAMP, HSPE1, TSC22D4, EVA1B, CD248, GLRX5, SPTBN1, HDLBP, UBA52, GREM2, PPP1R15A, MDH1, TMEM50A, MAP1A, NME1, U2SURP, EMG1, MTX2, NDUFA13, STRAP, BRMS1, PMP22, SDF4, BTF3, ADSL, MMP24OS, CDC123, SNX7, PSMD3, CD81, VCP, CLEC11A, NDUFA11, PARP1, COX20, RRAGC, CAV1, TIMP2, EHD2, POLR2G, CD68, RBBP7, EIF3D, GRPEL1, VPS35, GTF3A, THBS1, UBE2Q2, UQCRC1, DDX18, FHL1, RDX, RANBP1, NUDT21, PLEKHO1, AEBP1, ECHS1, ELOVL1, YWHAE, NDUFB2, HMOX1, TPR, CCT8, CFL1, ZNRD2, MBOAT7, HINT1, FHL2, BOD1, COA4, ANKRD28, RIC8A, SMC3, NDUFB5, MGST3, ATP5MF, POLD2, EDF1, BANF1, FEZ2, COMT, SH2D4A, ABCF1, TUBGCP2, ERGIC3, TXNDC9, EEA1, ACTR3, SLBP, ARPC2, VPS25, TOMM7, G3BP1, DPM2, PFDN5, RNASEH2C, ACTR1A, PSMG1, ZFAND6, NOSIP, SERPINE1, G6PD, PSMB3, TCF25, TIMP1, RPN2, RNPS1, C19orf53, CALR, NT5C, UACA, H3-3B, ARPC1B, NDUFAF3, ZFP36L1, SRP72, NEU1, SRSF3, POLR2J, DSEL, SQLE, ST6GALNAC6, PDIA6, ANGPTL2, IL6ST, TSPAN4, GSTO1, PDHB, TMEM106C, MCUB, PSMC4, FUS, TIMM9, DCTN3, LSM3, NHP2, TRMT112, CALM2, INSIG1, EIF1, RAB5C, RER1, NFIX, SMARCA5, RARS1, CLTC, GLIPR1, LAGE3, LSM5, YIPF3, HSP90B1, PHACTR2, RAB13, UCHL3, SLC25A6, CDC42, SRM, COTL1, CDKN2C, SLC35B1, SPG21, TCEAL4, UFD1, ERH, CFAP36, ANXA11, PABPC4, MRPS18B, LHFPL6, MDH2, PGP, RRAGA, MACROH2A1, PRPF31, NUCLEOLIN, SSU72, CTHRC1, WDR1, REV3L, DDX1, ELOB, SEC63, DNAJC19, SNRNP70, HLA-E, COPS5, PSMD14, MT2A, PLAUR, PDAP1, HNRNPF, PSMC2, IFITM3, PBDC1, MYL12B, DPY30, VDAC2, DUSP23, CHURC1, COL12A1, ATP5MG, PKM, CDC42EP2, SLC25A11, ZNHIT1, ELOC, YBX1, BZW1, YIPF5, GNPDA1, MVD, KDSR, PSMD4, ARMCX3, CBX5, HEXB, BCL7C, SURF4, COX8A, CCDC12, EWSR1, SLIRP, EIF3E, RTL8C, GLMP, AP2M1, SYF2, ZFP36, EIF3M, EI24, ITGB1BP1, GPX4, ILF3, CCDC167, RILPL2, DCUN1D5, PGK1, SET, CHMP2B, PDLIM2, TUBA1C, NANS, HNRNPC, TMEM11, IGFBP3, TXNDC15, SNU13, CEP15, RECK, GGNBP2, PAFAH1B3, CRELD2, CAVIN1, MXD4, PTTG1IP, HARS1, DDX46, ATP5MC2, LGALS3, PSMB7, MMP3, UBB, LARS1, SF3B6, ADISSP, PLPP3, HSPA4, CSTB, GSTM3, SELENOW, PSG5, CBR3, BUB3, GUK1, SFPQ, NDUFA12, PLPP1, WDR45, ISG15, CALU, CCSER2, COL6A3, NUCB2, RWDD1, GCLM, MALSU1, PRXL2C, VKORC1, IFT25, TGFBI, MRPS11, TIMMDC1, SHC1, COXFA4, NT5C3B, HSD17B10, MZT2A, ATG101, ARPC4, ACTR10, NUDC, GOLIM4, PSMG3, C9orf78, FTL, TAF7, CDKN3, CNIH4, LRP10, NAP1L1, SQSTM1, NME4, ARHGAP29, PSME1, EBP, MFAP5, BZW2, PSMC6, DSTN, SUMO3, MRPS34, STEAP1, VPS26A, ISOC2, COX14, TIMM50, CCT6A, DHRS7, TMED3, CHTOP, COPA, COA1, MRPL3, CAMLG, SMC4, NUCKS1, ITGAE, VIM, DYNC1LI2, CUTA, DNAJB11, UQCRFS1, SMIM12, CTSA, LOXL1, TRA2B, ATP5MJ, ATOX1, CDC42EP3, AHNAK, C1R, C1orf122, PAPOLA, ITGB1, TIPRL, PRAF2, FBXW5, SERP1, GSTK1, TOMM22, PDLIM7, PMM1, MAP3K20, LITAF, VDAC1, MRPL34, PAM, COMMD6, ARGLU1, CPNE1, SMIM26, ORMDL2, MRPS5, IDH3B, ACTR2, CHCHD5, CARHSP1, TMEM14C, NOP56, SVBP, HNRNPUL1, ATP6V0E1, ARF6, BCAS2, STK25, PDIA3, SNRPB2, TMEM243, ZC3H15, COL1A1, CD2BP2, TRAM1, SRP19, MSN, RUVBL1, DNAJC1, FIP1L1, MRPL37, CRTAP, NDUFB9, CSNK1A1, FAM204A, COPS8, POLR2H, RAB32, ENY2, PHPT1, RHOBTB3, ID3, HIBADH, PSMA3, SWAP70, NAE1, FAM162A, LSM4, EMC8, NME3, BIRC5, DST, CXCL12, RBMS1, CDIPT, APRT, IK, ILF2, FTH1, ASPH, ZDHHC3, DNTTIP1, EFEMP2, GLRX3, HNRNPAB, NNMT, THBS2, PSMF1, TCEA1, CORO1B, TXNDC12, RAD23A, KDELR2, TK1, KRT10, ETF1, CYBRD1, HEBP1, VBP1, NOL7, SYNGR1, LAMP1, MANF, KCNMA1, S100A16, ADI1, UBE2V2, ANXA1, AXL, UBE2D2, DEGS1, PTP4A2, ST13, MTIF3, C14orf119, SYNCRIP, POLR2L, GRHPR, APMAP, ERCC1, CNIH1, DYNC2I2, HSPA5, COL1A2, TP53I3, ZNF428, CHPF, NEDD8, COX4I1, CLPP, SSNA1, PRPF40A, HMOX2, SERBP1, ACOT7, COX16, SH3KBP1, HSPA9, ATP5ME, IKBIP, RUVBL2, ATP6V1E1, CTNNA1, AKT1S1, MGAT4B, SERPINB6, PTX3, BNIP3L, TMOD3, EIF4A3, MRPL19, PCMT1, AOPEP, SSR4, ATP5F1C, GSN, SELENOM, AP3S1, LSM2, LDLR, RPAIN, COX6C, GADD45B, TAGLN, TNFRSF12A, LSM7, AP1S2, CTDSP2, IFT20, DHX9, CYB5R3, SNW1, TNFRSF11B, MTDH, PSMD12, FKBP10, TUFM, GREM1, H2BC12, RAB11A, ATP5F1B, PTMS, PHB1, CHCHD1, TMEM119, TMEM126A, MLEC, ATP1B3, TPT1, RBM17, SUPT16H, RSRP1, TPM3, HNRNPM, ILK, PERP, FLNA, VGLL3, CYB5A, FBLN1, GNAS, CHID1, SNRPD3, HACD1, TUBA1B, CCNQ, TMED2, SDHA, PSMB5, CLTB, MED4, CD109, CCT2, NELFE, CYSTM1, RAB3B, PPP1CC, SRRM2, COX7C, EIF3F, PSMC5, GSPT1, PEA15, ATP2A2, IGFBP4, SAT1, JTB, EIF5, PAK2, ARL1, DDX21, KDELR3, SNAPIN, EGR1, SF3B1, CCDC34, ARLN, TARS1, PPDPF, GGH, SPATS2L, CAPZB, U2AF1, BRK1, MRPL17, CDKN1A, NUDT5, SMIM20, SRI, RALY, TCEAL8, APLP2, CUEDC2, SRSF2, SF3B2, MRPL22, CHCHD3, MMP1, MRPL15, ARHGAP18, MAP7D1, NUDT2, CNPY2, SPCS3, METTL5, RCN3, TXNRD1, YBX3, SPCS2, ERI3, RRBP1, HNRNPU, PSMD1, TGIF1, PRDX5, AKR1C1, TUBB, VCAN, LLPH, TNFRSF1A, VTI1B, ADH5, PSMD11, HDAC1, FAM20C, ZC3H13, MRC2, EEF2, REX1BD, CACYBP, RBCK1, UQCRB, ZDHHC4, MGLL, CEMIP, LTAP1, DNAJC8, PRRX2, NDUFS6, ZNF511, CENPW, TMEM134, LUC7L3, DYNLT3, CCN1, HDGF, PDIA4, ADK, NTPCR, PYCARD, OSBPL8, SNRPE, CARS2, MPRIP, BTF3L4, RALBP1, ROCK1, SLIT3, COMMD4, XBP1, ESD, DNPH1, CCT5, MESD, CTTN, SARAF, MRPL52, CKS2, SPARC, NACA, ACTN4, RBM25, PHLDA1, DTWD1, UBE2K, TUBG1, VAPA, EIF3H, SNRNP25, MRPL14, HNRNPD, RABL6, TLE5, GOLGA4, JUNB, ATP6V1G1, TMBIM6, CBR1, RBX1, PSMA7, CHD4, VAMP5, ROMO1, MED10, MAD2L2, PSMA4, ATP5F1E, HACD3, ECH1, SAR1A, RHEB, CREB3L1, IFRD2, SRSF9, HSPB1, UBE2N, MRPL24, SERPINE2, PSMB2, ACTB, PPP1R7, C1S, EIF4A2, FOSB, DCBLD2, HMGN1, TMEM14A, GPC1, CST3, CISD2, TMEM230, CTSB, NDUFS3, OPTN, TUBB6, PNRC1, CISD3, NBEAL1, CHCHD10, NOP53, LAMTOR1, MAP2K2, HNRNPH3, LAYN, EXOSC1, ELAVL1, KANK2, RAD21, HEXA, SCD, XRCC6, FLNC, HIF1A, MAP4K4, PNN, FRMD6, HRAS, SOD2, PARK7, RTL8A, CCDC25, EEF1B2, SNRPA1, MYL6B, CCDC124, PRADC1, CHMP2A, GNAI2, EIF3A, DFFA, SDF2L1, MPST, ATP5MC3, ARPC3, DESI1, ANXA7, GLRX, RNASEH1, EIF6, CORO1C, ANKRD12, ZFYVE21, RHOC, COX5A, LDHB, SH3BGRL, WIPI1, CNBP, CHMP4A, EPRS1, BTG1, HSP90AA1, NDUFB6, PIN4, POLR2F, DNAJA1, IER3, PDCD6IP, LEPROT, GABARAPL2, SAC3D1, ERGIC1, AURKAIP1, S100A6, BOLA3, ATP5MC1, AP3D1, PSMB8, SRPX, MAP1LC3B, CCN5, CENPF, HMGB1, SRSF11, TRIOBP, BAD, STC2, PCOLCE, CCDC80, TSPO, ERGIC2, YTHDF2, LTBR, SUB1, MAPKAP1, PRKAR2A, UFC1, ROCK2, AKR1C3, SEPHS2, EMD, DTYMK, BUD31, MTPN, ETFA, HLA-B, LAMTOR5, EIF3L, STXBP6, FCGRT, GNAI3, DNMT1, TMEM167A, TMEM147, HADHB, PSENEN, FOS, EIF2S2, GLO1, TIMM10, TSSC4, SMARCA4, ANP32B, ACAT2, IMP3, SNX9, MRPS14, EIF3K, RAB31, CBX1, REEP5, BMERB1, GAS6, PPM1G, DERL2, MINDY2, PHF5A, UGP2, TMA7, AIP, DHX29, CCM2, SCCPDH, THOC7, ATF4, PSMA5, ERG28, PTPN11, PRELID1, NDUFA6, PODXL, DDAH2, TERF2IP, TRAPPC4, SPART, RTCB, SGCB, HNRNPR, AAMDC, LSM6, CCT4, TUBA1A, KHDRBS1, HMGN3, PKIG, OAT, HNRNPA2B1, CHLSN, CD99, SPON2, SRRM1, S100A13, CTSK, LARP6, MRPS18C, YWHAQ, RBM8A, RPA3, FLOT1, SYAP1, SSRP1, TPGS2, POLD4, COX7A2L, SNRPD1, PPP4C, PSME2, IFI27L2, DDX39A, TANK, CCNL1, LAMA4, FADS1, ANAPC11, ENO1, MRPL51, SH3BGRL3, PSMC3, RNH1, COPS4, BRI3, SMS, ATP6V1F, QPRT, EIF1B, MRPL12, ACP1, SKIC8, CHMP3, ARPC5, OLA1, ERLEC1, LAMC1, UQCRH, SLC3A2, NDUFV1, EIF5A, MRPL40, NBL1, FKBP11, CCND1, PCBP2, LAMTOR4, AGPAT2, ITGB5, MTCH2, ASL, ID1, MIDN, DYNLL1, H2AZ2, PXMP2, PIN1, LRRFIP1, TMCO1, UCHL1, RND3, NAA38, CD63, EVA1A, PUF60, PSAP, CTSC, NFIC, YWHAB, PLIN2, PCYOX1, MPZL1, PPP1R12A, COPE, PON2, NDUFV2, CEBPB, POLR1D, SAR1B, SEC62, CD9, NUDCD2, GTF3C6, TXNDC17, EIF4H, FLYWCH2, ACTA2, SH3GL1, MT1E, SMARCB1, CCNI, MRPL28, TECR, MRPS21, HSPB3, IQGAP1, NENF, POLR2E, DYNLT1, DRAP1, VAT1, CTNNAL1, PCLAF, YWHAZ, GADD45GIP1, SLC25A5, APP, RGCC, CBX3, SMIM29, ATP6V1D, STOML2, UBE2E3, PHAX, EIF3B, CAPN2, SSB, ANXA6, MARCKS, NDUFC2, CTSD, POP4, FXR1, SMIM15, OSR2, NSFL1C, FBLN2, DDX5, TXNL4A, ARPC1A, PMF1, TMEM59, ZEB1, CLIC4, MYC, ARID5B, RBM42, SEC22C, RBMX, PMPCB, SNRPC, HSBP1, POLR3GL, EMP3, CYBA, UBXN1, CMTM6, MYL6, AK2, RAN, PSIP1, SEC13, CAVIN3, S100A3, EIF4G1, MATR3, EIF5B, PRPF8, CDC37, ANAPC5, ANAPC16, MSMO1, GRN, MPC1, GRINA, TMEM126B, TMSB10, AUP1, FKBP8, PLEKHJ1, IGFBP7, RRAS2, MYL9, WDR83OS, ITGBL1, LY6E, GNB2, SAP18, HINT2, DDR2, TPD52L2, TEX264, HLA-A, LSS, BLVRB, NPC2, EIF2S1, RPN1, ATP2B4, ATRAID, SNRPG, PDGFRB, BASP1, CALM3, NTAN1, KPNA2, SIVA1, HSP90AB1, PGLS, BLOC1S2, NDUFS8, CD47, ANTKMT, DGCR6L, WDR18, HMG20B, OXLD1, PSMD13, PRDX3, COMMD5, PEPD, ZNF106, MRPL4, AKR1B1, PRRC2C, ZNF580, PTGES3, PPP1CA, SLTM, CRYAB, ITM2C, NQO1, AGTRAP, TAX1BP3, NUPR1, CALM1, HPS1, COL6A2, TMEM160, SIGIRR, NDUFA1, MED8, UFM1, FILIP1L, TIMCC, OXA1L, SMPD1, ECI2, GNG11, MYLK, YWHAH, EBNA1BP2, PXDN, LIMS1, STAU1, DUSP1, GOLGB1, MAGED2, AHSA1, TPI1, BAZ1A, RHOA, FAU, CCT7, ALKBH7, HDAC2, LRRC59, DEK, ARHGDIA, GPX1, RRP7A, HAX1, SDHC, CRABP2, ARL16, THY1, CLIC1, UBE2J2, APPL1, NCOR1, METTL9, SLC25A1, ZMAT2, TOMM40, HMGA1, PTGIS, GTF2A2, PRKDC, HIGD2A, SNF8, SEC61B, TWF2, C12orf75, SRP9, RCN2, SMDT1, NUBP2, JPT1, UBE2D3, ADAM9, SDC2, HNRNPDL, MYOF, ARL3, S100A10, LMNA, PTRH1, MRPS10, NPM3, TMEM258, UBL5, SNX3, BUD23, BBLN, ZFR, PFN1, PTTG1, RAB4A, PDZD11, FUCA2, IFITM2, MAP1B, LMAN1, ADM, CNN3, TM2D2, EMX2, TMEM18, COX6B1, SSR1, MZT2B, MTCH1, NAP1L4, KIF5B, PCBD1, CLEC2B, LPXN, BEX3, RAC1, NAGK, CKLF, PSMB1, DKK1, PWP1, SNAI2, ACADVL, UAP1, ZFP36L2, NR3C1, TMEM219, GYPC, FAAP20, SDCBP, THRAP3, MSRB2, TUSC3, CCBE1, DNAJB6, EIF4B, BCLAF1, RACK1, MRPL16, EIF2A, UBE2F, LRP1, MRPL20, NAA20, LPP, GSTP1, YIF1B, MRFAP1, PPIE, ANXA4, COPB2, NICOL1, MOB1A, EIF4A1, UBE2A, PCNA, MAP4, KDELR1, EEF1E1, FN1, HIGD1A, FASN, DBNL, ADRM1, TM2D3, NT5E, NDUFB1, ZBED11, COPZ2, SRSF7, KPNB1, SCPEP1, WDR13, EEF1A1, DHRS4L2, NPM1, PMVK, MPG, SAE1, VASN, ABHD14B, TCEAL3, ZFAND5, SLC16A3, TMSB4X, ACTN1, RGMB, FKBP1A, SNRPF, MXRA8, RAD23B, ITPA, MYO1B, DKK3
